Paper: PMC8214279
Gene lists read by software from the paper's tables and supplementary files (Rummagene). Names were converted to human gene symbols, whatever the organism studied; row order is not kept.

Column: 12864_2021_7793_MOESM2_ESM.xlsx-BCGene4download-GeneSymbol; 12864_2021_7793_MOESM3_ESM.xlsx-BCGene_Subtype-GeneSymbol
Caption: As shown in the flowchart in Fig. **1**  Additional file 2: Table S1. General information of the 1421 human brain cancer genes in the BCGene
Genes (1419): ABCB1, ABCC1, ABCC2, ABCC3, ABCC5, ABCG2, ACHE, ACKR3, ACSS2, ACTC1, ACTL6A, ACTN1, ACTN4, ACVR1, ACYP2, ADA2, ADAM12, ADAM17, ADAM22, ADAM23, ADAM8, ADAM9, ADAMTS13, ADAMTS8, ADAR, ADARB1, ADCYAP1, ADGRE2, ADI1, ADORA2A, ADPRH, AGA, AGAP2, AGK, AHR, AHSG, AICDA, AIP, AJAP1, AKAP12, AKIRIN2, AKT1, AKT2, ALB, ALCAM, ALK, ALKBH2, ALOX12, ALOX15, ALOX5, AMH, ANGPT1, ANGPT2, ANGPTL3, ANGPTL4, ANPEP, ANXA2, ANXA7, APAF1, APC, APEX1, APLN, APLNR, APOE, APP, AQP1, AQP4, AQP8, AQP9, AR, ARHGAP24, ARHGAP36, ARID4B, ARL13B, ARL4D, ARRB1, ASH2L, ASMT, ASPM, ATAD3A, ATAD3B, ATF2, ATF3, ATF4, ATF5, ATF7, ATG16L1, ATG5, ATM, ATMIN, ATOH1, ATP1A1, ATP1A3, ATP1B1, ATP1B2, ATP6V0A4, ATR, ATRX, AUNIP, AURKA, AURKB, AXIN1, AXIN2, BAD, BAG3, BAK1, BAMBI, BANF1, BAP1, BARHL1, BATF2, BAX, BBC3, BCAN, BCAS2, BCAS3, BCL10, BCL11B, BCL2, BCL2L1, BCL2L11, BCL2L2, BCL3, BCL6, BCOR, BDNF, BECN1, BHLHE40, BICRA, BIK, BIRC2, BIRC3, BIRC5, BLCAP, BLNK, BMI1, BMP2, BMP4, BMP7, BMPR1B, BNIP3, BNIP3L, BOC, BRAF, BRCA1, BRCA2, BRD2, BRD4, BRINP1, BRINP3, BSG, BTG2, C1QBP, C3AR1, CA11, CA12, CA2, CA8, CA9, CACNA2D3, CADM1, CADPS, CAMK2B, CAMKK2, CAMTA1, CARD11, CASP14, CASP3, CASP8, CASP9, CAT, CAV1, CBX7, CBY1, CCK, CCL13, CCL17, CCL20, CCL3, CCL7, CCM2, CCN1, CCN2, CCNA2, CCNB1, CCND1, CCND2, CCND3, CCR4, CCR5, CCR6, CCR9, CD109, CD151, CD164, CD19, CD1D, CD248, CD27, CD274, CD276, CD28, CD33, CD34, CD3G, CD40, CD44, CD47, CD70, CD74, CD79B, CD82, CD99, CDA, CDC20, CDC25A, CDC27, CDC42, CDC50B, CDC7, CDCA7L, CDH1, CDH11, CDH2, CDK1, CDK16, CDK20, CDK4, CDK5R1, CDK6, CDK7, CDK9, CDKN1A, CDKN1B, CDKN1C, CDKN2A, CDKN2B, CDKN2C, CEBPA, CEBPB, CEBPD, CENPE, CENPF, CENPU, CFL1, CHAF1B, CHD2, CHD7, CHEK1, CHEK2, CHGA, CHI3L1, CHPF, CIC, CIITA, CIP2A, CIT, CITED4, CKS2, CLCN3, CLDN1, CLDN11, CLIC1, CLSPN, CMTM1, CMTM3, CNBP, CNR1, CNR2, CNTFR, CNTN4, COL16A1, COL18A1, COL1A2, COL4A6, COL6A1, COMMD3-BMI1, COMT, CORO1C, CPEB4, CRABP2, CRB1, CREB1, CREB3L1, CREBBP, CREBZF, CRMP1, CRYAB, CSF1R, CSF2, CSNK2A1, CSNK2A2, CSNK2B, CSPG4, CST3, CST6, CSTB, CT45A1, CTLA4, CTNNB1, CTNNBIP1, CTSB, CTSL, CTTN, CUL4A, CUX1, CX3CR1, CXCL1, CXCL11, CXCL12, CXCL13, CXCL3, CXCL8, CXCR2, CXCR3, CXCR4, CXCR5, CYB5B, CYB5R2, CYP19A1, CYP1A1, CYP1B1, DAB1, DAB2, DAB2IP, DAG1, DAPK1, DCC, DCK, DCX, DDIT3, DDX3X, DENR, DIABLO, DICER1, DKK1, DLC1, DLK1, DLL1, DLL4, DMBT1, DMD, DNAJA3, DNAJC15, DNMT1, DNMT3A, DNMT3B, DPP4, DPYD, DRD2, DRD5, DTNBP1, DUSP22, DUSP6, DUT, DVL2, DYNLL1, DYRK1A, E2F1, E2F2, E2F7, EBAG9, ECT2, EDNRB, EEF1D, EFEMP1, EFL1, EFNA1, EFNA3, EFNA4, EFNA5, EFNB1, EGF, EGFR, EGLN3, EGR1, EHD3, EHMT2, EIF2A, EIF2AK3, EIF2S1, EIF3C, EIF4E, EIF4EBP1, ELAVL1, ELAVL4, EMC10, EMILIN3, EMP2, EMP3, ENC1, ENG, ENTPD1, EP300, EPAS1, EPB41, EPB41L3, EPHA2, EPHA4, EPHA7, EPHB1, EPHB2, EPHX1, EPOR, EPS8, ERAS, ERBB2, ERBB4, ERCC1, ERCC2, ERCC5, ERCC6, ERG, ERN1, ESM1, ESPL1, ESR1, ESR2, ETS1, EVI5, EWSR1, EZH1, EZH2, EZR, F11R, F2, F2R, F3, FABP3, FADD, FAS, FASLG, FASN, FASTK, FAT1, FBXL17, FBXO10, FBXO17, FBXW7, FCER2, FCRL4, FGF2, FGF6, FGFR1, FGFR2, FGFR3, FGFR4, FH, FHIT, FIZ1, FLI1, FLT1, FLT3LG, FLT4, FN1, FOCAD, FOLR1, FOS, FOSL1, FOXC2, FOXD3, FOXG1, FOXJ1, FOXM1, FOXO1, FOXO3, FOXP1, FOXP3, FRAT1, FRZB, FSTL5, FTH1, FUBP1, FUT4, FYN, FZD2, G6PD, GAB1, GAB2, GADD45A, GADD45B, GADD45G, GALR3, GAP43, GAS1, GATA3, GATA4, GCSAM, GDF15, GDI1, GDNF, GEMIN2, GFAP, GFI1, GFI1B, GFRA3, GH1, GHR, GHRL, GJA1, GJB2, GJD2, GLG1, GLI1, GLI2, GLI3, GLUL, GNAS, GNL3, GNRH1, GNRHR, GOLPH3, GPC1, GPNMB, GPR137, GPR26, GPR37L1, GPRASP1, GRIA1, GRIA2, GRK5, GRK6, GRM4, GRPR, GSK3B, GSTM1, GSTP1, GSX2, GUCY1A1, GUCY1B1, GZMM, H1-3, H2AX, H3-3A, H3-4, H3C1, H3C2, HACE1, HAND1, HBEGF, HDAC1, HDAC11, HDAC2, HDAC3, HDAC5, HDAC9, HDGF, HERPUD1, HES1, HEXA, HEXB, HFE, HGF, HHIP, HIC1, HIF1A, HIF3A, HIPK2, HJURP, HK2, HLA-A, HLA-B, HLA-C, HLA-DQB1, HLA-DRB1, HLA-G, HMBOX1, HMG20B, HMGA1, HMGA2, HMGN5, HMOX1, HNF1A, HNRNPA1, HNRNPA2B1, HNRNPH1, HOPX, HOXA6, HOXA9, HOXC10, HOXC9, HOXD9, HPSE, HRAS, HRK, HSP90AA1, HSPA8, HSPA9, HUWE1, ICAM1, ICOS, ID2, ID3, ID4, IDH1, IDH2, IDH3B, IDO1, IER3, IFI30, IFITM3, IFNA2, IFNG, IFT25, IGF1, IGF1R, IGF2, IGF2BP1, IGF2BP2, IGF2BP3, IGFBP2, IGFBP3, IGSF8, IKBKB, IKZF1, IL10, IL10RA, IL10RB, IL12A, IL12B, IL13, IL13RA2, IL15, IL16, IL17A, IL18, IL1B, IL1RAP, IL1RAPL1, IL2, IL22RA1, IL24, IL2RA, IL4, IL4I1, IL5, IL6, IL6ST, IL7, IL7R, IL9R, ILK, IMMP2L, INA, INCENP, ING1, ING4, ING5, INHBB, INPP5E, INPP5F, IQGAP1, IRF3, IRF4, IRF5, IRF7, IRF8, ISCU, ISG15, ITGA3, ITGA5, ITGA9, ITGAE, ITGAV, ITGB1, ITGB8, ITK, JAG1, JAG2, JAK2, JAK3, JAM3, JPT1, JUN, JUNB, JUND, JUP, KCNA1, KCNA5, KCNB1, KCNH5, KCNK18, KCNK3, KCNK9, KCNMA1, KCNN4, KCTD11, KCTD21, KCTD6, KDM1A, KDM6A, KDR, KEAP1, KHDRBS3, KIAA1549, KIF14, KIF1B, KIF20A, KIF3A, KIR3DL2, KISS1, KISS1R, KIT, KLF4, KLF6, KLF8, KLHL6, KLK7, KLRC1, KLRD1, KLRK1, KMT2D, KMT2E, KPNA2, KRAS, L1CAM, L1TD1, L2HGDH, LACTB, LAMA4, LAMB1, LAMB2, LAMC1, LAMC2, LAMP1, LASP1, LCN2, LDHA, LDHB, LEF1, LEO1, LEP, LEPR, LETMD1, LGALS1, LGALS3, LGI1, LGR5, LHX1, LHX9, LIF, LIG4, LIN28A, LITAF, LMO2, LMX1A, LNX1, LONP1, LOX, LRIG1, LRIG2, LRIG3, LRP12, LRP6, LRPAP1, LRRC4, LTBP1, LYN, MACF1, MAF, MAGEA3, MAGED1, MAGI3, MALT1, MAOB, MAP1LC3A, MAP2, MAP3K1, MAP3K14, MAP3K2, MAP3K21, MAP3K3, MAPK1, MAPK14, MAPK3, MAPK8, MAPT, MARK4, MATK, MAX, MBD4, MBP, MCL1, MCM2, MCM3, MCM6, MCM7, MCRS1, MCTS1, MCUB, MDK, MDM2, MDM4, MEF2B, MELK, MEN1, MET, MFSD2A, MGMT, MIB1, MIF, MIIP, MKI67, MKNK1, MKNK2, MLH1, MLH3, MME, MMP13, MMP14, MMP2, MMP3, MMP9, MNDA, MRE11, MSH2, MSH6, MSI1, MSI2, MSN, MSR1, MST1R, MT-CO2, MTA1, MTAP, MTDH, MTHFR, MTOR, MTRR, MTSS1, MUTYH, MVP, MXD3, MXI1, MYB, MYBL1, MYC, MYCN, MYD88, MYOD1, MYOG, NAB2, NAMPT, NANOG, NAPRT, NAPSA, NAT2, NBN, NCAM1, NCAPG, NCOA2, NCOA3, NCOR1, NCOR2, NCR3LG1, NDRG1, NDRG2, NDRG4, NDUFA13, NECTIN2, NEDD4L, NEK1, NEK2, NENF, NEO1, NES, NEU3, NEURL1, NF1, NF2, NFATC1, NFE2L1, NFE2L2, NFIA, NFKB1, NFKB2, NFKBIA, NFYC, NGF, NGFR, NHERF1, NKIRAS1, NKX2-2, NKX2-3, NLGN3, NME1, NNAT, NOP53, NOS2, NOTCH1, NOTCH2, NOTCH3, NPAS3, NPM1, NPPB, NPR3, NPRL2, NPTX2, NR2E1, NR3C1, NR4A1, NR4A3, NRAS, NRG1, NRP1, NRP2, NT5E, NTF3, NTN1, NTRK1, NTRK2, NTRK3, NUCLEOLIN, NUDT6, NUMB, NUMBL, OCLN, ODC1, OGG1, OGT, OLIG1, OLIG2, OSM, OTUB1, OTX2, P2RX7, P4HA1, P4HB, PADI2, PAG1, PAK1, PAK2, PANX2, PARK7, PARP1, PATZ1, PAX2, PAX5, PAX6, PAX7, PAX8, PBK, PCBP1, PCDH10, PCDHGA11, PCGF2, PCNA, PCSK6, PDCD1, PDCD10, PDCD1LG2, PDCD2, PDCD4, PDCD5, PDCD6IP, PDE4A, PDE4B, PDGFA, PDGFB, PDGFC, PDGFD, PDGFRA, PDGFRB, PDIA3, PDLIM4, PDPN, PEBP1, PEBP4, PECAM1, PELI1, PELP1, PER1, PER2, PERP, PFKFB4, PFKP, PFN1, PGK1, PGR, PHF20L1, PHOX2B, PIAS3, PID1, PIK3CA, PIK3CB, PIK3CD, PIK3R1, PIK3R3, PIK3R5, PIM1, PIM3, PIN1, PIN4, PINX1, PIWIL1, PKM, PKNOX1, PLAG1, PLAU, PLAUR, PLCG1, PLCG2, PLD2, PLK1, PLP2, PLVAP, PLXDC1, PLXNB2, PML, PMS1, PMS2, PNOC, POLB, POLE, POLG, POLK, POLM, POMC, POMT1, PON1, POSTN, POU5F1, PPARA, PPARD, PPARG, PPM1D, PPME1, PPP1R13L, PPP1R15A, PPP1R9B, PPP2R2C, PPP3CC, PPP4R1, PRAF2, PRDM1, PRDM2, PRDX3, PRKAA2, PRKAR1A, PRKCI, PRKD2, PRKDC, PRKN, PRLR, PRMT5, PRND, PRNP, PROM1, PROX1, PSIP1, PTBP1, PTCH1, PTEN, PTGDS, PTGER2, PTGES, PTGES2, PTGES3, PTGS1, PTGS2, PTK2, PTK2B, PTK6, PTMA, PTN, PTP4A3, PTPN11, PTPN2, PTPN6, PTPRC, PTPRD, PTPRJ, PTTG1, PTTG1IP, PTX3, PVR, PYCARD, QSOX1, RAB18, RAB27A, RAB38, RAB43, RAC1, RAC2, RAC3, RACGAP1, RAD50, RAD54L, RAG2, RALA, RALB, RAPGEF3, RAPGEF4, RARB, RASL10A, RASSF1, RASSF10, RASSF2, RASSF5, RB1, RBFOX3, RBL2, RBM5, RBP1, RBPJ, RCOR1, RDX, RECQL, REG4, RELA, REST, RET, REV3L, RFX1, RHBDD1, RHOA, RHOH, RICTOR, RINT1, RNF112, ROBO1, ROMO1, ROR1, ROR2, ROS1, RPL30, RPRM, RPS20, RPS6, RPS6KB1, RPSA, RRAS, RTEL1, RTN4, RUNX1, RUNX1T1, RUNX2, RUNX3, RWDD3, S100A13, S100A4, S1PR1, S1PR2, S1PR3, S1PR5, SAPCD2, SATB1, SCG5, SCML2, SDHA, SDHAF2, SDHB, SDHC, SDHD, SEC31A, SELPLG, SEMA3A, SEMA3G, SERPINA1, SERPINA9, SERPINE1, SERPINE2, SETD2, SFMBT1, SFMBT2, SFRP1, SFRP2, SFRP4, SGK1, SH3GL1, SH3GL3, SHC3, SHCBP1, SHH, SIRPA, SIRT1, SIRT2, SIRT7, SKP2, SLC11A1, SLC12A1, SLC16A1, SLC16A4, SLC22A17, SLC25A23, SLC2A1, SLC2A3, SLC35B2, SLC37A4, SLC38A3, SLC3A2, SLC5A5, SLC5A8, SLC7A11, SLC7A5, SLC9A1, SLC9A9, SLIT2, SLIT3, SMAD1, SMAD3, SMARCA4, SMARCB1, SMARCE1, SMO, SMURF1, SNAI1, SNAI2, SNCA, SNCB, SNCG, SND1, SNRPN, SOCS1, SOCS3, SOD2, SOD3, SOX10, SOX11, SOX2, SOX30, SOX4, SOX5, SOX6, SOX9, SP1, SP100, SP3, SPARC, SPARCL1, SPDYA, SPHK1, SPHK2, SPINT2, SPN, SPON1, SPP1, SPRY2, SQSTM1, SRC, SRXN1, SS18, SST, SSTR1, SSTR2, SSTR3, SSTR4, SSTR5, SSX4, ST14, ST6GAL1, STAT1, STAT3, STAT5A, STAT5B, STAT6, STIP1, STK11, STK25, STK26, STK39, STMN1, STOX1, STS, STX11, SUFU, SULT1A1, SUZ12, SYK, TAC1, TACSTD2, TAX1BP3, TBK1, TBX21, TBXAS1, TCF3, TCL1A, TELO2, TERF1, TERT, TET1, TET2, TFAM, TFRC, TGFB1, TGFB1I1, TGFB2, TGFBR1, TGFBR2, TGFBR3, TGM2, THBS1, THRB, THY1, TIGAR, TIMD4, TIMP1, TIMP2, TIMP3, TJP1, TK1, TKTL1, TLR2, TLR4, TLR9, TM4SF1, TMEFF1, TNC, TNF, TNFAIP3, TNFRSF10A, TNFRSF10B, TNFRSF11A, TNFRSF12A, TNFRSF13B, TNFRSF14, TNFRSF17, TNFRSF19, TNFRSF6B, TNFRSF8, TNFRSF9, TNFSF10, TNFSF12, TNFSF13, TNFSF13B, TNFSF15, TNFSF9, TNKS, TNR, TOP2A, TOP2B, TOPBP1, TP53, TP63, TP73, TPM3, TPR, TPT1, TRAF1, TRAF2, TRAF3, TRAF6, TRAF7, TRIM11, TRIM14, TRIM24, TRIM3, TRIM59, TRPV1, TRRAP, TSC1, TSC2, TSPO, TTK, TTYH1, TUBG1, TWIST1, TXNRD1, TYMP, TYMS, TYROBP, UBE3A, UBE4B, UCHL1, UHRF1, ULBP1, USP28, USP37, USP8, USP9X, VAT1, VAV1, VCAM1, VCAN, VEGFA, VEGFC, VEGFD, VHL, VPREB3, VTCN1, VTN, WASL, WEE1, WIF1, WNK2, WNT1, WNT2, WNT3, WNT4, WNT5A, WNT6, WRN, WT1, WWOX, WWTR1, XAF1, XBP1, XIAP, XPO7, XRCC1, XRCC3, XRCC4, XRCC5, YAP1, YEATS4, YES1, YY1, ZAR1, ZBTB16, ZBTB17, ZBTB18, ZEB1, ZFTA, ZIC1, ZIC2, ZIC5, ZMYM2, ZNF329, ZNF521

Column: 12864_2021_7793_MOESM4_ESM.xlsx-TableS3_GeneRank-GeneSymbol
Caption: in the literature. This ranking result is to generate relatively importance to the remaining 1**3**  Additional file 4: Table S3. Gene prioritization results for all the 1394 genes with less than 20 evidentiary mentions in the literature
Genes (1394): ABCB1, ABCC1, ABCC2, ABCC3, ABCC5, ABCG2, ACHE, ACKR3, ACSS2, ACTC1, ACTL6A, ACTN1, ACTN4, ACVR1, ACYP2, ADA2, ADAM12, ADAM17, ADAM22, ADAM23, ADAM8, ADAM9, ADAMTS13, ADAMTS8, ADAR, ADARB1, ADCYAP1, ADGRE2, ADI1, ADORA2A, ADPRH, AGA, AGAP2, AGK, AHR, AHSG, AICDA, AIP, AJAP1, AKAP12, AKIRIN2, AKT2, ALB, ALCAM, ALKBH2, ALOX12, ALOX15, ALOX5, AMH, ANGPT1, ANGPT2, ANGPTL3, ANGPTL4, ANPEP, ANXA2, ANXA7, APAF1, APC, APEX1, APLN, APLNR, APOE, APP, AQP1, AQP4, AQP8, AQP9, AR, ARHGAP24, ARHGAP36, ARID4B, ARL13B, ARL4D, ARRB1, ASH2L, ASMT, ASPM, ATAD3A, ATAD3B, ATF2, ATF3, ATF4, ATF5, ATF7, ATG16L1, ATG5, ATM, ATMIN, ATOH1, ATP1A1, ATP1A3, ATP1B1, ATP1B2, ATP6V0A4, ATR, ATRX, AUNIP, AURKA, AURKB, AXIN1, AXIN2, BAD, BAG3, BAK1, BAMBI, BANF1, BAP1, BARHL1, BATF2, BAX, BBC3, BCAN, BCAS2, BCAS3, BCL10, BCL11B, BCL2L1, BCL2L11, BCL2L2, BCL3, BCOR, BDNF, BECN1, BHLHE40, BICRA, BIK, BIRC2, BIRC3, BIRC5, BLCAP, BLNK, BMI1, BMP2, BMP4, BMP7, BMPR1B, BNIP3, BNIP3L, BOC, BRCA1, BRCA2, BRD2, BRD4, BRINP1, BRINP3, BSG, BTG2, C1QBP, C3AR1, CA11, CA12, CA2, CA8, CA9, CACNA2D3, CADM1, CADPS, CAMK2B, CAMKK2, CAMTA1, CARD11, CASP14, CASP3, CASP8, CASP9, CAT, CAV1, CBX7, CBY1, CCK, CCL13, CCL17, CCL20, CCL3, CCL7, CCM2, CCN1, CCN2, CCN3, CCNA2, CCNB1, CCND2, CCND3, CCR4, CCR5, CCR6, CCR9, CD109, CD151, CD164, CD19, CD1D, CD248, CD27, CD274, CD276, CD28, CD33, CD34, CD3G, CD40, CD44, CD47, CD70, CD74, CD79B, CD82, CD99, CDA, CDC20, CDC25A, CDC27, CDC42, CDC50B, CDC7, CDCA7L, CDH1, CDH11, CDH2, CDK1, CDK16, CDK20, CDK4, CDK5R1, CDK6, CDK7, CDK9, CDKN1A, CDKN1B, CDKN1C, CDKN2B, CDKN2C, CEBPA, CEBPB, CEBPD, CENPE, CENPF, CENPU, CFL1, CHAF1B, CHD2, CHD7, CHEK1, CHEK2, CHGA, CHI3L1, CHPF, CIC, CIITA, CIP2A, CIT, CITED4, CKS2, CLCN3, CLDN1, CLDN11, CLIC1, CLSPN, CMTM1, CMTM3, CNBP, CNR1, CNR2, CNTFR, CNTN4, COL16A1, COL18A1, COL1A2, COL4A6, COL6A1, COMMD3-BMI1, COMT, CORO1C, CPEB4, CRABP2, CRB1, CREB1, CREB3L1, CREBBP, CREBZF, CRMP1, CRYAB, CSF1R, CSF2, CSNK2A1, CSNK2A2, CSNK2B, CSPG4, CST3, CST6, CSTB, CT45A1, CTLA4, CTNNBIP1, CTSB, CTSL, CTTN, CUL4A, CUX1, CX3CR1, CXCL1, CXCL11, CXCL12, CXCL13, CXCL3, CXCL8, CXCR2, CXCR3, CXCR4, CXCR5, CYB5B, CYB5R2, CYP19A1, CYP1A1, CYP1B1, DAB1, DAB2, DAB2IP, DAG1, DAPK1, DCC, DCK, DCX, DDIT3, DDX3X, DENR, DIABLO, DICER1, DKK1, DLC1, DLK1, DLL1, DLL4, DMBT1, DMD, DNAJA3, DNAJC15, DNMT1, DNMT3A, DNMT3B, DPP4, DPYD, DRD2, DRD5, DTNBP1, DUSP22, DUSP6, DUT, DVL2, DYNLL1, DYRK1A, E2F1, E2F2, E2F7, EBAG9, ECT2, EDNRB, EEF1D, EFEMP1, EFL1, EFNA1, EFNA3, EFNA4, EFNA5, EFNB1, EGF, EGLN3, EGR1, EHD3, EHMT2, EIF2A, EIF2AK3, EIF2S1, EIF3C, EIF4E, EIF4EBP1, ELAVL1, ELAVL4, EMC10, EMILIN3, EMP2, EMP3, ENC1, ENG, ENTPD1, EP300, EPAS1, EPB41, EPB41L3, EPHA2, EPHA4, EPHA7, EPHB1, EPHB2, EPHX1, EPOR, EPS8, ERAS, ERBB2, ERBB4, ERCC1, ERCC2, ERCC5, ERCC6, ERG, ERN1, ESM1, ESPL1, ESR1, ESR2, ETS1, EVI5, EWSR1, EZH1, EZR, F11R, F2, F2R, F3, FABP3, FADD, FAS, FASLG, FASN, FASTK, FAT1, FBXL17, FBXO10, FBXO17, FBXW7, FCER2, FCRL4, FGF2, FGF6, FGFR1, FGFR2, FGFR3, FGFR4, FH, FHIT, FIZ1, FLI1, FLT1, FLT3LG, FLT4, FN1, FOCAD, FOLR1, FOS, FOSL1, FOXC2, FOXD3, FOXG1, FOXJ1, FOXM1, FOXO1, FOXO3, FOXP1, FOXP3, FRAT1, FRZB, FSTL5, FTH1, FUBP1, FUT4, FYN, FZD2, G6PD, GAB1, GAB2, GADD45A, GADD45B, GADD45G, GALR3, GAP43, GAS1, GATA3, GATA4, GCSAM, GDF15, GDI1, GDNF, GEMIN2, GFAP, GFI1, GFI1B, GFRA3, GH1, GHR, GHRL, GJA1, GJB2, GJD2, GLG1, GLI1, GLI2, GLI3, GLUL, GNAS, GNL3, GNRH1, GNRHR, GOLPH3, GPC1, GPNMB, GPR137, GPR26, GPR37L1, GPRASP1, GRIA1, GRIA2, GRK5, GRK6, GRM4, GRPR, GSK3B, GSTM1, GSTP1, GSX2, GUCY1A1, GUCY1B1, GZMM, H1-3, H2AX, H3-3A, H3-4, H3C1, H3C2, HACE1, HAND1, HBEGF, HDAC1, HDAC11, HDAC2, HDAC3, HDAC5, HDAC9, HDGF, HERPUD1, HES1, HEXA, HEXB, HFE, HGF, HHIP, HIC1, HIF3A, HIPK2, HJURP, HK2, HLA-A, HLA-B, HLA-C, HLA-DQB1, HLA-DRB1, HLA-G, HMBOX1, HMG20B, HMGA1, HMGA2, HMGN5, HMOX1, HNF1A, HNRNPA1, HNRNPA2B1, HNRNPH1, HOPX, HOXA6, HOXA9, HOXC10, HOXC9, HOXD9, HPSE, HRAS, HRK, HSP90AA1, HSPA8, HSPA9, HUWE1, ICAM1, ICOS, ID2, ID3, ID4, IDH3B, IDO1, IER3, IFI30, IFITM3, IFNA2, IFNG, IFT25, IGF1, IGF1R, IGF2, IGF2BP1, IGF2BP2, IGF2BP3, IGFBP2, IGFBP3, IGSF8, IKBKB, IKZF1, IL10, IL10RA, IL10RB, IL12A, IL12B, IL13, IL13RA2, IL15, IL16, IL17A, IL18, IL1B, IL1RAP, IL1RAPL1, IL2, IL22RA1, IL24, IL2RA, IL4, IL4I1, IL5, IL6, IL6ST, IL7, IL7R, IL9R, ILK, IMMP2L, INA, INCENP, ING1, ING4, ING5, INHBB, INPP5E, INPP5F, IQGAP1, IRF3, IRF4, IRF5, IRF7, IRF8, ISCU, ISG15, ITGA3, ITGA5, ITGA9, ITGAE, ITGAV, ITGB1, ITGB8, ITK, JAG1, JAG2, JAK2, JAK3, JAM3, JPT1, JUN, JUNB, JUND, JUP, KCNA1, KCNA5, KCNB1, KCNH5, KCNK18, KCNK3, KCNK9, KCNMA1, KCNN4, KCTD11, KCTD21, KCTD6, KDM1A, KDM6A, KDR, KEAP1, KHDRBS3, KIAA1549, KIF14, KIF1B, KIF20A, KIF3A, KIR3DL2, KISS1, KISS1R, KIT, KLF4, KLF6, KLF8, KLHL6, KLK7, KLRC1, KLRD1, KLRK1, KMT2D, KMT2E, KPNA2, KRAS, L1CAM, L1TD1, L2HGDH, LACTB, LAMA4, LAMB1, LAMB2, LAMC1, LAMC2, LAMP1, LASP1, LCN2, LDHA, LDHB, LEF1, LEO1, LEP, LEPR, LETMD1, LGALS1, LGALS3, LGI1, LGR5, LHX1, LHX9, LIF, LIG4, LIN28A, LITAF, LMO2, LMX1A, LNX1, LONP1, LOX, LRIG1, LRIG2, LRIG3, LRP12, LRP6, LRPAP1, LRRC4, LTBP1, LYN, MACF1, MAF, MAGEA3, MAGED1, MAGI3, MALT1, MAOB, MAP1LC3A, MAP2, MAP3K1, MAP3K14, MAP3K2, MAP3K21, MAP3K3, MAPK1, MAPK14, MAPK3, MAPK8, MAPT, MARK4, MATK, MAX, MBD4, MBP, MCL1, MCM2, MCM3, MCM6, MCM7, MCRS1, MCTS1, MCUB, MDK, MDM2, MDM4, MEF2B, MELK, MEN1, MET, MFSD2A, MIB1, MIF, MIIP, MKI67, MKNK1, MKNK2, MLH1, MLH3, MME, MMP13, MMP14, MMP2, MMP3, MNDA, MRE11, MSH2, MSH6, MSI1, MSI2, MSN, MSR1, MST1R, MT-CO2, MTA1, MTAP, MTDH, MTHFR, MTRR, MTSS1, MUTYH, MVP, MXD3, MXI1, MYB, MYBL1, MYCN, MYD88, MYOD1, MYOG, NAB2, NAMPT, NANOG, NAPRT, NAPSA, NAT2, NBN, NCAM1, NCAPG, NCOA2, NCOA3, NCOR1, NCOR2, NCR3LG1, NDRG1, NDRG2, NDRG4, NDUFA13, NECTIN2, NEDD4L, NEK1, NEK2, NENF, NEO1, NES, NEU3, NEURL1, NF1, NF2, NFATC1, NFE2L1, NFE2L2, NFIA, NFKB1, NFKB2, NFKBIA, NFYC, NGF, NGFR, NHERF1, NKIRAS1, NKX2-2, NKX2-3, NLGN3, NME1, NNAT, NOP53, NOS2, NOTCH1, NOTCH2, NOTCH3, NPAS3, NPM1, NPPB, NPR3, NPRL2, NPTX2, NR2E1, NR3C1, NR4A1, NR4A3, NRAS, NRG1, NRP1, NRP2, NT5E, NTF3, NTN1, NTRK1, NTRK2, NTRK3, NUCLEOLIN, NUDT6, NUMB, NUMBL, OCLN, ODC1, OGG1, OGT, OLIG1, OLIG2, OSM, OTUB1, OTX2, P2RX7, P4HA1, P4HB, PADI2, PAG1, PAK1, PAK2, PANX2, PARK7, PARP1, PATZ1, PAX2, PAX5, PAX6, PAX7, PAX8, PBK, PCBP1, PCDH10, PCDHGA11, PCGF2, PCNA, PCSK6, PDCD1, PDCD10, PDCD1LG2, PDCD2, PDCD4, PDCD5, PDCD6IP, PDE4A, PDE4B, PDGFA, PDGFB, PDGFC, PDGFD, PDGFRA, PDGFRB, PDIA3, PDLIM4, PDPN, PEBP1, PEBP4, PECAM1, PELI1, PELP1, PER1, PER2, PERP, PFKFB4, PFKP, PFN1, PGK1, PGR, PHF20L1, PHOX2B, PIAS3, PID1, PIK3CA, PIK3CB, PIK3CD, PIK3R1, PIK3R3, PIK3R5, PIM1, PIM3, PIN1, PIN4, PINX1, PIWIL1, PKM, PKNOX1, PLAG1, PLAU, PLAUR, PLCG1, PLCG2, PLD2, PLK1, PLP2, PLVAP, PLXDC1, PLXNB2, PML, PMS1, PMS2, PNOC, POLB, POLE, POLG, POLK, POLM, POMC, POMT1, PON1, POSTN, POU5F1, PPARA, PPARD, PPARG, PPM1D, PPME1, PPP1R13L, PPP1R15A, PPP1R9B, PPP2R2C, PPP3CC, PPP4R1, PRAF2, PRDM1, PRDM2, PRDX3, PRKAA2, PRKAR1A, PRKCI, PRKD2, PRKDC, PRKN, PRLR, PRMT5, PRND, PRNP, PROX1, PSIP1, PTBP1, PTGDS, PTGER2, PTGES, PTGES2, PTGES3, PTGS1, PTGS2, PTK2, PTK2B, PTK6, PTMA, PTN, PTP4A3, PTPN11, PTPN2, PTPN6, PTPRC, PTPRD, PTPRJ, PTTG1IP, PTX3, PVR, PYCARD, QSOX1, RAB18, RAB27A, RAB38, RAB43, RAC1, RAC2, RAC3, RACGAP1, RAD50, RAD54L, RAG2, RALA, RALB, RAPGEF3, RAPGEF4, RARB, RASL10A, RASSF1, RASSF10, RASSF2, RASSF5, RB1, RBFOX3, RBL2, RBM5, RBP1, RBPJ, RCOR1, RDX, RECQL, REG4, RELA, REST, RET, REV3L, RFX1, RHBDD1, RHOA, RHOH, RICTOR, RINT1, RNF112, ROBO1, ROMO1, ROR1, ROR2, ROS1, RPL30, RPRM, RPS20, RPS6, RPS6KB1, RPSA, RRAS, RTEL1, RTN4, RUNX1, RUNX1T1, RUNX2, RUNX3, RWDD3, S100A13, S100A4, S1PR1, S1PR2, S1PR3, S1PR5, SAPCD2, SATB1, SCG5, SCML2, SDHA, SDHAF2, SDHC, SDHD, SEC31A, SELPLG, SEMA3A, SEMA3G, SEPTIN7, SERPINA1, SERPINA9, SERPINE1, SERPINE2, SETD2, SFMBT1, SFMBT2, SFRP1, SFRP2, SFRP4, SGK1, SH3GL1, SH3GL3, SHC3, SHCBP1, SIRPA, SIRT1, SIRT2, SIRT7, SKP2, SLC11A1, SLC12A1, SLC16A1, SLC16A4, SLC22A17, SLC25A23, SLC2A1, SLC2A3, SLC35B2, SLC37A4, SLC38A3, SLC3A2, SLC5A5, SLC5A8, SLC7A11, SLC7A5, SLC9A1, SLC9A9, SLIT2, SLIT3, SMAD1, SMAD3, SMARCA4, SMARCB1, SMARCE1, SMO, SMURF1, SNAI1, SNAI2, SNCA, SNCB, SNCG, SND1, SNRPN, SOCS1, SOCS3, SOD2, SOD3, SOX10, SOX11, SOX2, SOX30, SOX4, SOX5, SOX6, SOX9, SP1, SP100, SP3, SPARC, SPARCL1, SPDYA, SPHK1, SPHK2, SPINT2, SPN, SPON1, SPP1, SPRY2, SQSTM1, SRC, SRXN1, SS18, SST, SSTR1, SSTR2, SSTR3, SSTR4, SSTR5, SSX4, ST14, ST6GAL1, STAT1, STAT5A, STAT5B, STAT6, STIP1, STK11, STK25, STK26, STK39, STMN1, STOX1, STS, STX11, SUFU, SULT1A1, SUZ12, SYK, TAC1, TACSTD2, TAX1BP3, TBK1, TBX21, TBXAS1, TCF3, TCL1A, TELO2, TERF1, TET1, TET2, TFAM, TFRC, TGFB1, TGFB1I1, TGFB2, TGFBR1, TGFBR2, TGFBR3, TGM2, THBS1, THRB, THY1, TIGAR, TIMD4, TIMP1, TIMP2, TIMP3, TJP1, TK1, TKTL1, TLR2, TLR4, TLR9, TM4SF1, TMEFF1, TNC, TNF, TNFAIP3, TNFRSF10A, TNFRSF10B, TNFRSF11A, TNFRSF12A, TNFRSF13B, TNFRSF14, TNFRSF17, TNFRSF19, TNFRSF6B, TNFRSF8, TNFRSF9, TNFSF10, TNFSF12, TNFSF13, TNFSF13B, TNFSF15, TNFSF9, TNKS, TNR, TOP2A, TOP2B, TOPBP1, TP63, TP73, TPM3, TPR, TPT1, TRAF1, TRAF2, TRAF3, TRAF6, TRAF7, TRIM11, TRIM14, TRIM24, TRIM3, TRIM59, TRPV1, TRRAP, TSC1, TSC2, TSPO, TTK, TTYH1, TUBG1, TWIST1, TXNRD1, TYMP, TYMS, TYROBP, UBE3A, UBE4B, UCHL1, UHRF1, ULBP1, USP28, USP37, USP8, USP9X, VAT1, VAV1, VCAM1, VCAN, VEGFC, VEGFD, VHL, VPREB3, VTCN1, VTN, WASL, WEE1, WIF1, WNK2, WNT1, WNT2, WNT3, WNT4, WNT5A, WNT6, WRN, WT1, WWOX, WWTR1, XAF1, XBP1, XIAP, XPO7, XRCC1, XRCC3, XRCC4, XRCC5, YAP1, YEATS4, YES1, YY1, ZAR1, ZBTB16, ZBTB17, ZBTB18, ZEB1, ZFTA, ZIC1, ZIC2, ZIC5, ZMYM2, ZNF329, ZNF521
